Paper: PMC10087883
Gene lists read by software from the paper's tables and supplementary files (Rummagene). Names were converted to human gene symbols, whatever the organism studied; row order is not kept.

Column: AOT-70-119.nxml--
Caption: S1S2S3S4S5S6S7S8S9S10S11S12S13S14S15S16S17S18S19S20S21S22S23S24S25S26S27S28
Genes (16): PSMD1, RPS13, RPS15, RPS16, RPS17, RPS18, RPS19, RPS20, RPS21, RPS23, RPS24, RPS25, RPS26, RPS27, RPS28, RPS5
